Paper: PMC3502942
Gene lists read by software from the paper's tables and supplementary files (Rummagene). Names were converted to human gene symbols, whatever the organism studied; row order is not kept.

Column: v1.xml-Table_I-Unnamed_0
Genes (18): TTR PDIA2 TPH1 FGB SI POSTN ANPEP MUC13 DEFA6 CHGB SLC18A1 TAC1 LGALS2 TRHDE F11 MEP1B IL13RA2 KLHL41
